Paper: PMC13513531
Gene lists read by software from the paper's tables and supplementary files (Rummagene). Names were converted to human gene symbols, whatever the organism studied; row order is not kept.

Column: v1.xml-Table_6-Nearest_Gene
Genes (5): AMHR2, INHBB, PAX8, SHH, ZNF438
